Source: Rummagene, which extracts columns of genes from supplementary tables. Genes are given as human symbols even where the study used another organism, and not in the table's order.

Genes (29): IL4, MMP12, ICAM1, MMP8, EGF, MMP7, CXCL11, HGF, IL6, TIMP3, TIMP1, CCL2, CXCL10, CCL11, CD40LG, MMP9, TIMP4, VEGFA, IL5, MMP3, IL1RN, CCL4, CXCL5, CCL3, CCL5, IL13, TPO, CXCL8, MMP2
Column: ijms-17-01080.nxml--Mediator
Caption: factors, adhesion molecules, and proteases/protease inhibitors between the high- and low-risk MDS patient groups (**Table 2**)  Serum levels of soluble mediators; a comparison between low- and high-risk MDS patientsCytokinesIL-1raIL-1αIL-1βIL-4IL-5IL-6IL-13ChemokinesCCL2CCL3CCL4CCL5CCL11CXCL5CXCL8CXCL10CXCL11Immunomodulatory cytokinesTNFαIFNγCD40LGrowth factorsEGFVEGFTPOHGFG-CSFLeptinAdhesion moleculesE-SelectinP-SelectinICAM-1VCAM-1Matrix metalloproteinases and inhibitorsMMP-1MMP-2MMP-3MMP-7MMP-8MMP-9MMP-12TIMP-1TIMP-2TIMP-3TIMP-4

Paper: PMC4964456
